Gene lists read by software from the paper's tables and supplementary files (Rummagene). Names were converted to human gene symbols, whatever the organism studied; row order is not kept.

Genes (33): AXL BAG1 BNIP3L DLG1 DNAJA2 FBXL2 GFRA2 HOXA9 HSP90AB1 IFNA4 IFNAR2 LTBP3 MAPK10 MAZ MYC NDRG4 OAZ1 PGF PHF21A RACK1 SERPINC1 SIN3A SLC12A5 SLC25A6 SLC2A1 SLC30A1 ST13 TFRC TIMP2 TNFRSF9 TUBA1A UBC VEGFD
Column: 1471-2164-8-147.nxml--Gene_ID
Caption: quantitative RT-PCR validation (lines in bold) and the primers used are described in table **3**  List of primers used in qRT- PCRAXLBAG1BHC80BNIP3LDLG1DNAJA2FBXL2FIGFGFRA2GNB2L1HOXA9HSPCBIFNA4IFNAR2LTBP3MAPK10MAZMYCNDRG4OAZ1PGFSERPINC1SIN3ASLC12A5SLC25A6SLC2A1ST13TFRCTIMP2TNFRSF9TUBA3UBCZNT1

Paper: PMC1904204
